Source: Rummagene, which extracts columns of genes from supplementary tables. Genes are given as human symbols even where the study used another organism, and not in the table's order.

Genes (37): ARID5B, ARL4C, ARLN, BTBD2, CHPF, CTSD, EFEMP1, F2R, F2RL2, F3, FOXJ3, IGFBP7, ITM2B, JAK1, JUN, LOXL1, LPIN1, LRP1, MACIR, MAST4, MMP2, MXRA8, PTX3, SCD, SLBP, SLC20A1, SLC38A2, SOX4, SVIL, TGFBI, TGFBR2, TPP1, TRAPPC1, TSC22D1, VEGFA, ZNF395, ZNF580
Column: elife-71356-supp1.xlsx-Fig_1E_and_S1N-Unnamed_1
Caption: we fit the average FUCCI-G1 fluorescence intensity to a polynomial equation (Figure 1D and **Supplementary file 1**)  Analyses used in this study.This file contains analyses that were used throughout the study, in Figure 1D–E, Figure 1—figure supplement 1J,L,N, Figures 2A–B–3C and Figure 3—figure supplement 1B-G

Genes (217): AAK1, ABL2, ANLN, ARHGAP11A, ARL4A, ARL6IP1, ASF1B, ASPM, AURKA, AURKB, BRCA1, BRD8, BTG3, BUB1, BUB1B, BUB3, C18orf54, C2orf69, C4orf46, CCDC14, CCDC82, CCDC85C, CCNA2, CCNB1, CCNB2, CCNF, CDC20, CDC25B, CDC27, CDCA2, CDCA3, CDCA4, CDCA5, CDCA8, CDK1, CDK5RAP2, CDKN1B, CDKN2C, CDKN2D, CDR2, CENPA, CENPE, CENPF, CENPK, CENPU, CEP20, CEP350, CEP55, CIP2A, CIT, CKAP2, CKAP2L, CKAP5, CKS1B, CKS2, CMC2, CTCF, DBF4, DCAF7, DEPDC1, DIAPH3, DIXDC1, DLGAP5, E2F7, ECT2, ERCC6L, ESCO2, ESPL1, ETS1, EZH2, FAM111A, FANCG, FANCI, FAS, FBXO5, FOSL1, FOXM1, FZR1, G2E3, GEN1, GINS1, GTSE1, H1-10, H2AX, H4C3, HJURP, HMGB2, HMMR, HSPA1A, ISCA2, JADE1, KBTBD2, KCTD9, KIF11, KIF14, KIF18A, KIF18B, KIF20B, KIF22, KIF23, KIF2C, KIF4A, KIFC1, KLF2, KLF6, KMT5A, KNSTRN, KPNA2, LMO4, LPAR1, LRR1, MAD2L1, MCM8, MELK, MGME1, MICB, MIS18BP1, MKI67, MND1, MTCL2, MTRFR, MXD3, MYBL1, NAV2, NAV3, NCAPD3, NCAPG, NCAPH, NDC1, NDC80, NDE1, NEDD1, NEK2, NEMP1, NIF3L1, NSD2, NUF2, NUP205, NUP50, NUP58, NUP62, NUSAP1, ORC6, PAX6, PBK, PCF11, PCNT, PHF19, PIF1, PILRB, PIM3, PIMREG, PLEKHO1, PLK1, PMP22, POC1A, POLQ, PRC1, PRDM8, PRR11, PSD3, PSRC1, RACGAP1, RAD21, RAD51AP1, RBBP8, RFC3, RFWD3, RHNO1, RPP30, RRM2, RTKN2, SAC3D1, SACK1D, SAP130, SERTAD2, SGO1, SGO2, SHCBP1, SKA1, SKA3, SMC2, SMC4, SPAG5, SPC25, SPDL1, SRGAP1, STIL, STK17B, SUV39H1, TACC3, TBC1D2, TCF19, TDP1, TEX30, TGIF1, TIPE1, TJP2, TLNRD1, TM4SF1, TMEM138, TMPO, TOP2A, TPX2, TRIM59, TROAP, TTK, TUBA1C, UBALD2, UBE2C, UBE2T, USP1, VANGL1, WEE1, WSB1, YWHAH, ZWINT
Column: elife-71356-supp1.xlsx-Fig_1E_and_S1N-Unnamed_2

Genes (77): ACTA2, AMTN, ARID5B, ARL4C, ATN1, ATXN2L, BBLN, BTBD2, CDKN1A, CDKN2A, CERCAM, CERS2, CHPF, CMTM3, CNOT12, COPG1, CPA4, CTSD, DHRS3, EFEMP1, EIF4A2, EIF4B, F2R, F2RL2, F3, FAM20C, G0S2, GNS, HEG1, HEXIM1, ID3, IGFBP7, ISCU, ITM2B, JUN, LOXL1, LPCAT2, LPIN1, MACIR, MAP2K2, MBNL2, METTL26, MMP2, NINJ1, OS9, PAIP2, PEG10, PHLDA3, PNPLA2, PPDPF, PRNP, PTX3, RAB11B, RARG, SCP2, SEMA3C, SERF2, SKI, SLBP, SLC20A1, SLC38A2, SOX4, SOX9, SVIL, TADA3, TGFBI, TGFBR2, TPP1, TRAPPC1, TSC22D1, VAMP2, VEGFA, VMP1, WWTR1, ZFP36L1, ZMIZ1, ZNF580
Column: elife-71356-supp1.xlsx-Fig_1E_and_S1N-Unnamed_8

Genes (313): AAK1, ABL2, AKIRIN2, ANKRD12, ANLN, ARHGAP11A, ARHGEF28, ARID1A, ARL4A, ASF1B, ASPM, ATP2B1, ATP8B1, AURKA, AURKB, BRCA1, BRD4, BRD8, BTG3, BUB1, BUB1B, BUB3, C18orf54, C2orf69, C4orf46, C9orf40, CBR3, CCBE1, CCDC14, CCDC34, CCDC85C, CCNA2, CCNB1, CCNF, CCNI, CDC20, CDC25B, CDC27, CDCA2, CDCA3, CDCA4, CDCA5, CDCA8, CDK1, CDK2, CDK5RAP2, CDKN1B, CDKN2C, CDKN2D, CENPA, CENPE, CENPF, CENPK, CENPU, CEP290, CEP350, CEP55, CIP2A, CIT, CKAP2, CKAP2L, CKAP5, CKS1B, CKS2, CLDN12, CLSPN, CMC2, CTCF, DBF4, DCAF7, DCP2, DEPDC1, DIAPH1, DIAPH3, DIXDC1, DLGAP5, DNAJC9, DSP, DST, E2F7, ECT2, EGFR, ERC1, ERCC6L, ESCO2, ESPL1, EXOSC10, EZH2, FADD, FAM111A, FAM167A, FANCG, FANCI, FAS, FBXO5, FEN1, FGF5, FOSL1, FOXM1, FOXP1, FZR1, G2E3, GEN1, GGNBP2, GINS1, GMNN, GRK6, GTSE1, H1-10, H2AX, H4C3, HJURP, HMGB2, HMMR, HSP90AA1, HSPA1A, HSPH1, INPP5A, ISCA2, JADE1, KATNAL1, KBTBD2, KCTD9, KIF11, KIF14, KIF18A, KIF18B, KIF20B, KIF22, KIF23, KIF2C, KIF5B, KIFC1, KLF2, KLF6, KMT5A, KNSTRN, KNTC1, KPNA2, LBR, LIMS1, LMO4, LPAR1, LPP, LRR1, LRRFIP1, MAD2L1, MAP7D3, MARCHF4, MBD4, MCM8, MED13L, MELK, MGLL, MGME1, MICALL1, MICB, MID1, MIS18BP1, MKI67, MND1, MTCL2, MTMR6, MTRFR, MXD3, MYBL1, MYBL2, MYO9B, MZT1, NAV2, NAV3, NCAPD3, NCAPG, NCAPG2, NCAPH, NDC1, NDC80, NDE1, NEDD1, NEDD4L, NEK2, NEMP1, NEXN, NFATC2IP, NIF3L1, NIPAL3, NSD2, NUF2, NUP50, NUP58, NUP62, NUP85, NUSAP1, ODF2L, ORC6, OXTR, PARP2, PAWR, PAX6, PBK, PBRM1, PBX3, PCF11, PCNT, PDS5B, PHACTR4, PHIP, PIF1, PILRB, PIM3, PIMREG, PLEKHA5, PLEKHO1, PLK1, PNP, POC1A, POLQ, PPIB, PPM1B, PRC1, PRDM8, PRR11, PSD3, PSRC1, QSER1, RAB32, RABIF, RACGAP1, RAD21, RAD51AP1, RASAL2, RBBP6, RBBP8, RFC3, RFWD3, RHNO1, RNF26, ROCK1, RPA2, RRM1, RRM2, RTKN2, SAC3D1, SACK1D, SACS, SAP130, SAPCD2, SEC22C, SERTAD2, SGO1, SGO2, SHCBP1, SKA1, SKA3, SLC37A4, SLK, SMC2, SMC4, SOX11, SPAG5, SPC25, SPDL1, SPRYD3, SRGAP1, STIL, STK17B, SUV39H1, SWAP70, TACC3, TBC1D2, TCF19, TDP1, TEX30, TGIF1, THOC2, THOP1, TIMELESS, TIPE1, TJP2, TLNRD1, TMEM138, TMEM245, TMPO, TNPO3, TOP1, TOP2A, TPR, TPX2, TRIM59, TRIO, TROAP, TTK, TTL, TUBA1C, TUBB4B, UBALD2, UBAP2, UBE2C, UBE2S, UBE2T, UBR4, USP1, USP13, VANGL1, VEGFC, VEPH1, WEE1, WNT5B, WSB1, YWHAH, ZC3H13, ZFHX4, ZWINT
Column: elife-71356-supp1.xlsx-Fig_1E_and_S1N-Unnamed_9

Genes (375): ABCC5, ACTR2, ADGRE5, ADH4, AFAP1, AHI1, AKIRIN2, ALKBH7, ANKRD10, ANKRD36C, ANLN, ANP32E, ANTXR1, AOC2, ARGLU1, ARHGAP11A, ARHGAP11B, ARHGEF39, ARL4A, ARL6IP1, ASF1B, ASIP, ASXL1, ATAD2, ATL2, ATOSA, ATRIP, AURKA, AURKB, BIRC2, BIRC3, BIRC5, BMP2, BORA, BRCA1, BRD8, BTBD3, BTNL9, BUB1, BUB1B, BUB3, CASP3, CCDC107, CCN4, CCNA2, CCNB1, CCNB2, CCNE1, CCNE2, CCNF, CDC20, CDC25A, CDC25B, CDC25C, CDC27, CDC6, CDCA2, CDCA3, CDCA5, CDCA7, CDCA7L, CDCA8, CDH24, CDK1, CDKL5, CDKN1B, CDKN2AIP, CDKN2C, CDKN3, CENPA, CENPE, CENPF, CENPL, CENPQ, CENPU, CEP20, CEP55, CEP70, CHAF1B, CIP2A, CIT, CKAP2, CKAP2L, CKAP5, CKS1B, CKS2, CLSPN, CNIH4, CNTROB, COQ6, CPLANE1, CREBZF, CTNNA1, CYP4V2, DCAF7, DCTPP1, DDIAS, DDX11, DEPDC1, DEPDC1B, DHFR2, DKC1, DLGAP5, DNAH11, DNAJB1, DNAJB6, DNMT3B, DONSON, DSCC1, DTL, DYNLL1, E2F1, E2F2, E2F5, E2F8, ECT2, EEIG2, EFHC1, EIF5A2, ELOA, ENTREP3, ERN2, ESCO2, ESPL1, ETV4, EXO1, EZH2, FAM111B, FAM216A, FANCD2, FANCI, FEN1, FOXM1, FZR1, G2E3, GABPB1, GAS1, GAS2L3, GAS6, GCLM, GCSAM, GINS2, GMNN, GOLGA8A, GPSM2, GRPEL1, GSE1, GTSE1, H1-0, H2AC6, H2AX, H2BC21, H4C14, H4C15, H4C2, H4C3, HBG2, HELLS, HIF1A, HINT3, HJURP, HLA-DRA, HMG20B, HMGB2, HMGB3, HMMR, HORMAD1, HP1BP3, HSPA1L, HSPA2, HSPA4, HSPA8, HSPB8, IDO1, IER5, IFIT2, IL6, IL7R, INPP5K, INSIG2, INTS8, IQGAP3, IRAK1, IVNS1ABP, JPT1, KBTBD2, KIF11, KIF14, KIF20B, KIF23, KIF2C, KIF5B, KIFC1, KLF6, KLF9, KMO, KNSTRN, KPNA2, LARP1, LBR, LIPH, LMNA, LPP, LRATD2, LRIF1, LRRC17, LTBP3, MAD2L1, MAP2K6, MAPK13, MASTL, MBOAT1, MCM2, MCM4, MCM5, MCM6, MELK, MEPCE, MGAT2, MIS18BP1, MKI67, MND1, MSH2, MSH5, MSL1, MUC1, MZT1, NASP, NCAPH, NCOA3, NDC80, NDE1, NEIL3, NEK2, NFE2L2, NLRP2, NNMT, NR2F6, NUF2, NUP35, NUSAP1, NXF1, ODF2, OLR1, OPN3, ORC1, PAQR4, PBK, PCBP1, PCF11, PCNA, PCSK6, PIF1, PIMREG, PKMYT1, PLAG1, PLCXD1, PLEKHG4B, PLK1, PNRC2, POLD3, POLQ, PPP1R10, PRC1, PRR11, PSMG3, PSRC1, PTTG1, PWP1, RAD21, RAD51AP1, RAD51C, RAD54L, RAN, RANGAP1, RBBP8, RCAN1, RFC2, RFC4, RGS3, RHNO1, RHOBTB3, RHPN1, RIDA, RIGI, RPL37, RRM2, RRP1, RSRP1, RUMY1, RUMY2, RUNX1, SACK1D, SAP30, SAPCD2, SCYL1, SELENON, SEPHS1, SERPINB4, SFPQ, SGCD, SGO2, SH3GL2, SHCBP1, SKA3, SKP2, SLBP, SLC17A2, SLC1A3, SLC25A29, SLC39A10, SMAD3, SMC4, SMTN, SORBS2, SPAG5, SPDL1, SRD5A1, SREK1, SRSF3, STAG1, STAT1, STAT5B, STIL, STK17B, SUCLG2, TACC3, TIMP1, TMED7, TOP2A, TOPBP1, TPX2, TRIP13, TRMT2A, TROAP, TSC22D1, TTC38, TTK, TUBA1A, TUBA3D, TUBA4A, TUBB, TUBB2A, TUBB4B, TUBD1, UBE2C, UBE2D3, UBE2S, UBE2T, UBR5, UBR7, UNG, USB1, USP1, VANGL1, VEGFC, VPS25, WDR76, WDR90, WSB1, XBP1, XPO4, XPR1, YEATS4, YWHAH, ZC3H3, ZC3HC1, ZCCHC14, ZNF248, ZNF367, ZNF414, ZNF521, ZPBP, ZRANB2, ZWINT
Column: elife-71356-supp1.xlsx-Fig_S1L-Unnamed_1

Genes (13): ARL6IP1, CDK1, CENPA, CNOT1, FBXO5, FZR1, GAPDH, PSD3, RPN1, SRGAP1, TOP2A, UBALD2, UBE2C
Column: elife-71356-supp3.xlsx-RT-qPCR_primer_sequences-Gene
Caption: eliminate uninfected cells. Sequences of sgRNAs used in this study can be found in **Supplementary file 3**  Nucleotide sequences.This file contains nucleotide sequences for reagents that were used in this study; RT-qPCR primer sequences and sgRNA sequences

Paper: PMC8806192
